Paper: PMC7895562
Gene lists read by software from the paper's tables and supplementary files (Rummagene). Names were converted to human gene symbols, whatever the organism studied; row order is not kept.

Column: ECAM2021-6680637.nxml--Name
Caption: degree >8, eigenvector >0.13, local average connectivity-based method >4.14, and network >5.31” (Figure 5, **Table 2**)  Core genesESR1MAPK8TP53EGFRMAPK14NR3C1MAPK1FOSJUNMYCAKT1RELA
Genes (12): AKT1, EGFR, ESR1, FOS, JUN, MAPK1, MAPK14, MAPK8, MYC, NR3C1, RELA, TP53
